Paper: PMC4147302
Source: Rummagene, which extracts columns of genes from supplementary tables. Genes are given as human symbols even where the study used another organism, and not in the table's order.

Column: oncotarget-05-4011.nxml--Cluster_A_Upstream_Regulators
Caption: C observed only in BALB/c was significantly enriched for genes associated with lipid metabolism (5.**1**)  Upstream transcriptional regulators associated with Clusters A and B in BALB/c and C57BL/6IRF7IRF3TRIM24STAT1IRF5IRF1NFATC2STAT3SPI1STAT4SMARCA4NFKB1
Genes (13): PPARA, SREBF1, PPARG, NFE2L2, SREBF2, PPARGC1A, EPAS1, FOXO1, MYC, CEBPA, HTT, ESRRA, HIF1A

Column: oncotarget-05-4011.nxml--Cluster_B_Upstream_Regulators
Genes (12): IRF1, STAT3, STAT1, NFATC2, SPI1, NFKB1, IRF3, IRF7, SMARCA4, IRF5, STAT4, TRIM24

Column: oncotarget-05-4011-s005.xlsx-Sheet1-Table_S6_Estrous_variable_gene_signature_associated_with_metastasis_free_survival
Caption: identified a signature of 117 genes, which were individually associated with increased metastasis-free survival (**Table S6**)
Genes (115): AKT3, MPEG1, RASSF5, EZR, EHF, PYCARD, CAPN3, DIPK1A, P2RY12, PRRX1, SLC25A12, RHBG, MBNL1, RCAN3, SELENOP, SP140, PLCL2, CD48, VSIG4, FCHSD2, CDH11, LPAR5, DAB2, ARHGAP15, BANK1, CARD11, PDCD4, PTPRC, EVI2A, GPR34, P2RY13, GPX3, LY9, PLEK, KCNAB1, CALHM6, HMGCS2, TLR1, PYHIN1, CDC25B, CH25H, PTPN7, NOSTRIN, IKZF1, JCHAIN, CTSS, TMEM132C, RUNX2, SLC6A6, NCKAP1L, SLC8A1, ASAH1, IL18, RNF125, RNASE6, FGR, CPNE1, CCR5, HACD4, CCR2, FAM78A, SELP, ARHGAP28, SASH3, LY86, RAC2, PRCP, GPR183, SCARA3, CYBB, SLC41A2, LY96, GATM, CX3CR1, JPH1, CBS, ARHGAP6, PROM1, DOCK2, TNFSF10, RUNX1T1, PDLIM2, LITAF, MAPKAPK3, CD40, LEPR, KLHL6, CCL19, PRKCB, DOCK8, STARD9, AP1S2, DNASE1L3, TENT5C, GBP5, SH2D4A, LAT2, CASP1, PTPN22, IL1R1, CYTH4, MEF2C, LPXN, LMO2, CD37, ST6GAL1, STING1, GDF11, RAB8B, MFHAS1, LCP1, PIK3AP1, TMPRSS4, SLC9A9, ALDH1A2

Column: oncotarget-05-4011-s003.xlsx-BALBc_CLUSTER_A_UPSTREAM-Table_S4_Upstream_regulators_associated_with_Cluster_A_in_BALB_c
Caption: C57BL/6 Cluster A genes include: SREBF2, PPARA, SREBF1, and PPARG among others (Table 1, **Table S4**)
Genes (195): TFAM, HSF1, RREB1, CREM, ERG, ETV1, SIX4, SP1, RORC, AHR, NFE2L2, PPARGC1A, POU3F1, NR1I3, HNRNPAB, FOXO3, NR1H2, HAND1, MLXIPL, SIRT2, EP300, ZBTB17, HDAC9, FOXO1, SMAD5, MEIS1, DNMT3A, DNMT3L, KLF4, HOXC9, HOXB4, TFAP2C, MEF2C, ARNT, MYOG, SREBF1, MYBL2, SOX3, CREB3L2, SMAD3, MYCN, IKZF4, MBD3, RUNX1, TP63, SRF, HIC1, ARID4A, JUNB, KDM6A, JDP2, NR2C2, NR4A3, PROX1, RBPJ, SF3B2, NPM1, ATF6, THRA, XRCC5, POU2AF1, NR4A2, SPDEF, NFYA, GABPB1, SREBF2, SMAD4, CALR, CEBPG, BMAL1, RARA, DMRT1, ZNF219, MED13, PPARD, EZH2, NEUROG1, PDX1, NFIB, KLF15, FBXW7, ATF1, NUPR1, TFAP2A, CEBPE, KLF13, AP2A1, ATF6B, CDK2AP1, STAT6, PPARGC1B, RORA, MUC1, MED30, IKZF1, ETV4, PAX3, STAT5B, DYRK1B, USF1, PITX2, CEBPA, FOXA2, NR1H3, SMARCA4, MYC, MECP2, SOX10, ID3, MED1, MTPN, HIF1A, THRB, EGR2, NR1I2, PGR, TAF4B, HCFC1, SNAI2, SMARCD3, BRCA1, MLX, NFKBIA, ESR1, VHL, KLF5, SOX5, SOX4, PHF1, HOXB3, CEBPB, ZNF148, RNF2, STAT4, CLOCK, PPARA, KMT2A, NPAS2, HES1, SUZ12, HOXA10, NR4A1, FOS, KMT2D, MTA1, TP53, ZFP57, ESRRG, PPARG, FOXO4, PLAG1, GLI1, PAXIP1, NR3C1, CREB1, CREB3L1, HOXC4, ARNT2, ATF4, TP73, SOX6, FOSB, JUN, NCOR1, MTF1, NFYC, SIK1, IGF2BP1, LMNA, KDM5B, MYOD1, ESRRA, HTT, NOTCH1, EPAS1, ATN1, SIM1, EGR1, SP3, NKX3-2, TFAP2B, MYB, SMAD1, SERTAD2, PLAGL1, CTNNB1, RXRA, XBP1, HDAC1, DNMT1, LPIN1, AR, SIN3A, HNF4A, NRIP1

Column: oncotarget-05-4011-s003.xlsx-C57BL6_CLUSTER_A_UPSTREAM-Table_S2_Upstream_regulators_associated_with_Cluster_A_in_C57BL_6
Caption: C57BL/6 Cluster A genes include: SREBF2, PPARA, SREBF1, and PPARG among others (Table 1, **Table S4**)
Genes (93): ASB2, SIK1, RBBP5, SMARCA4, LEO1, MYOD1, CASR, SNURF, NRIP1, IGF2BP1, PDX1, CDC73, RALBP1, CREB3L2, NFE2L2, THRB, PAX3, FOXO4, PLAG1, HNRNPDL, CTNNB1, PPARGC1A, SIRT2, STAT5B, NR1H3, KDM4A, NCOA6, PPARG, MLXIPL, NR1I2, SIX5, ESR1, ESRRA, CEBPA, SREBF2, FOXA2, PIN1, TAF6, BACH1, MBNL1, NR0B2, LPIN1, FOXO1, HNF4A, RXRB, MYCN, PLAGL1, NPY, COMMD3-BMI1, MAFG, ATF4, PAF1, MAP3K10, BAZ1A, NFYA, PAXIP1, CELF1, THRA, MLX, FBXW7, FOS, NR1H2, KLF15, MYC, PPARGC1B, PPARD, ZNF224, ESRRG, HAND1, PIAS1, SNED1, NRF1, NR4A1, SP1, PPARA, HOXA10, ACO1, SLC2A4RG, SREBF1, HIF1A, NR4A2, KMT2D, RORA, MED13, HTT, MYF6, MED1, EPAS1, KDM6A, JUN, RXRA, CTR9, CEBPB

Column: oncotarget-05-4011-s003.xlsx-BALBc_CLUSTER_B_UPSTREAM-Table_S2_Upstream_regulators_associated_with_Cluster_B_in_BALB_c
Caption: C57BL/6 Cluster A genes include: SREBF2, PPARA, SREBF1, and PPARG among others (Table 1, **Table S4**)
Genes (152): OSTF1, HNRNPD, HINFP, IRF4, NFKBIA, STAT5A, NKX2-1, GATA1, GATA4, GRHL2, NFKBIB, SOX18, BCL6, SATB1, STAT2, CREB3L4, ZEB1, TBX5, FOXC1, WWOX, NAB2, RFXANK, MEF2C, PAX7, ZNF217, SP3, NCOA2, MITF, MSC, SMAD3, SPIB, BCL6B, SIM1, SPI1, MBD2, HDAC4, NR3C1, MRTFB, TFEC, UBP1, SOX11, IRF8, TSC22D3, PRKCB, ELK1, JUNB, EBF1, IRF6, NFATC1, HMGB1, HLF, PAX5, SNAI2, MYOCD, POU2AF1, SMAD4, HIC1, TRIM24, FOXG1, PPARD, ERG, AKNA, VAV2, HDAC2, STAT5B, IRF3, NLRC5, ETS1, USF1, IRF1, NFKB2, BRCA1, FOS, JUND, ZBTB33, ESR2, CTNNB1, HOXC6, MEF2A, HMGA2, RELB, SP1, NFATC2, TAF12, STAT4, PRDM1, POU2F2, RFX5, TAF7L, IRF7, TCF3, EGR1, IRF2, CD40, HNRNPK, CEBPA, SNW1, JUN, AR, FOXO3, KLF2, CYLD, RELA, NFAT5, FOXP3, REL, TAF1, CREB1, IKZF1, NFATC3, UBE3A, SETDB1, IRF9, ARNT2, DDB2, MRTFA, NKX3-1, NKX2-3, GATA3, RORA, KLF6, RUNX3, TAF4, EOMES, CBFB, NFKB1, FOXO1, TRIM28, YY1, LMNA, ESR1, STAT6, GFI1, CHD4, ELF4, STAT1, RUNX1, HOXA13, GTF3A, HOXA9, SMARCA4, KDM6B, SMARCC1, THRB, SRF, NUPR1, HDAC1, CREBBP, STAT3, CIITA, EZH2, IRF5

Column: oncotarget-05-4011-s003.xlsx-C57BL6_CLUSTER_B_UPSTREAM-Table_S2_Upstream_regulators_associated_with_Cluster_B_in_C57BL_6
Caption: C57BL/6 Cluster A genes include: SREBF2, PPARA, SREBF1, and PPARG among others (Table 1, **Table S4**)
Genes (169): EPAS1, ZNF91, HSD17B4, STAT2, TBX18, SOX15, TAF4, NOS3, CYLD, ZNF433, ICMT, EID1, NAB2, DDB1, CBFB, SRF, SNW1, ELK3, SMAD7, SMARCA2, ESR2, ETS2, TP53, TARBP2, PLD1, EPC1, MRTFA, NKX2-3, CTNNB1, MAFG, BCL6, DLX5, IRF5, KAT6A, PBX2, IRF1, TEAD3, RELA, NFATC2, IRF2, NR4A3, PPARA, PBX1, YY1, DICER1, RUNX1, PAX3, NR3C1, DDIT3, MITF, MYOD1, POU2F1, ZFP91, IKZF1, STAT4, GLI1, RUNX2, MEF2A, MYB, EIF4E, CDK8, HDAC4, CEBPE, RPA1, MEF2B, CEBPA, GABPA, SREBF2, IRF7, NFKBIA, SMARCA4, HMGN5, RORA, NFKBIB, IRF8, STAT3, SPDEF, KDM6B, TEAD1, MTPN, MYT1L, PRDM16, JUND, KLF2, REL, PLD2, PGR, PAX5, HMGB1, ZNF140, FOXA2, HOXA10, MYOG, IRF9, PRKRA, STAT1, NLRP10, GRB10, SP1, SUPT16H, TRIM24, HOXD10, STAT6, HNRNPK, NOCT, SMAD4, NR3C2, AR, CITED4, HAND2, ING2, NR4A1, FOXG1, NFATC1, JUNB, GATA1, CDKN2A, HIF1A, HLF, ELF1, PPARD, NKX2-1, RBPJ, ETV6, SOX2, GATA2, CEBPB, MBD4, NKX3-1, EGR1, HOXA7, CEBPD, PAX7, KEAP1, CBX1, GATA4, CDC20, HDAC6, NFYA, ETS1, MYOCD, HTT, JUN, IRF3, CDC27, PRKCB, NFKB1, NUPR1, NCOA2, MEF2C, MYC, SKIL, TBX5, HOXC8, ESRRB, SREBF1, ASB9, LRRFIP1, SPI1, SIM1, MECP2, SP3, ESRRA, FOXD1, MRTFB, PMF1, ARNT2, KDM3A, RUNX3

Column: oncotarget-05-4011-s003.xlsx-BALBc_CLUSTER_C_UPSTREAM-Table_S2_Upstream_regulators_associated_with_Cluster_C_in_BALB_c
Caption: C57BL/6 Cluster A genes include: SREBF2, PPARA, SREBF1, and PPARG among others (Table 1, **Table S4**)
Genes (215): LYL1, ETV7, CEBPE, SMAD1, FBXW7, MBD2, NELFA, PTF1A, HMX2, MEF2A, FOXG1, NOTCH3, ZBTB7C, ENO1, COPS2, BHLHE40, CEBPA, RXRG, PRDX1, NOP58, YEATS4, NOC2L, MTPN, NR0B2, PPRC1, ELOA, CLOCK, MED14, NR1I3, NR1D2, FOXA1, CEBPB, U2AF2, SMAD5, CITED2, PADI4, NR2F2, RORC, EZH2, SIRT1, KDM4A, PPARA, USP22, SEPTIN9, EPAS1, NFATC1, MAX, AIRE, SMARCB1, AHR, CREB1, ZFP36, N4BP2L2, IKZF1, IRF8, ARNT, HOXA10, RARA, ASCL1, ZBTB16, SRCAP, YWHAZ, GATA5, PPARD, FOXC2, STAT3, KLF10, ELK1, RXRB, HEXIM1, NFKBIA, SPAST, SPI1, PURA, TFAM, GATA2, SP1, PTBP1, DNMT3B, SP2, TOPBP1, NFE2L2, KDM5B, STAT1, PARP2, ETV4, FOS, KLF2, PAX3, CDK6, MMP14, SRF, MEOX2, HOXA9, NR3C2, UBE2D1, TCF4, CELA2A, EBF4, FOXO3, BARX1, PPARGC1B, ZBTB8A, CUL4A, MECOM, ESR1, HOXA13, EHMT2, ARID1A, TEAD1, REST, LMCD1, ONECUT1, SP100, GATA6, KLF7, POU2F1, STAT5B, HDAC1, SALL2, AR, PIAS3, MRTFA, KLF13, HMG20B, ZNF148, NFKB2, CTNNB1, RORA, SMAD3, KLF15, MRTFB, CEBPD, ETS2, TFE3, VHL, STUB1, SREBF1, ESR2, KDM3A, ESRRG, ELL, TBX1, CBX5, ZBTB5, FOSL1, VEZF1, GATA4, FGFR3, RARB, ZBTB17, NFATC2, GTF2I, GFI1B, TRIM29, FOXP3, NR2F1, SUV39H1, RXRA, BMAL2, MYOCD, TGFB1I1, TEAD4, SMARCA4, PPARGC1A, MCRS1, NKX2-3, DBP, NR1I2, FOXH1, NFIX, RAD9A, HES6, FANCD2, KDM1A, BCL3, MSX1, SNAI1, NFIL3, NR3C1, PHB2, NOTCH1, CALR, HIF1A, ESRRA, CREBBP, PGR, SND1, HNF4A, NCOA2, MYC, LCOR, HBP1, BMI1, PPARG, BAX, DACH1, HES7, DNASE1L3, PYCARD, ZNF366, HDAC2, LPIN1, FOXO4, JUN, NEUROD1, PLAGL1, EP300, TCF7, STAT6, NDN, SMARCA2, NFIB, BCL6, ECSIT
